Gene lists read by software from the paper's tables and supplementary files (Rummagene). Names were converted to human gene symbols, whatever the organism studied; row order is not kept.

Genes (1774): A2ML1, ABCA9, ABCB1, ABCB11, ABCB4, ABCB8, ABCB9, ABCC12, ABCD4, ABCG1, ABCG5, ABHD12, ABITRAM, ABRA, ABRAXAS1, ACAA1, ACAD9, ACBD4, ACBD6, ACBD7, ACER3, ACIN1, ACKR3, ACMSD, ACOT2, ACP1, ACSF2, ACSM6, ACTA2, ACTN4, ACVR1, ACYP2, ADA2, ADAM18, ADAMTS19, ADAMTS20, ADAMTS8, ADAMTSL3, ADAP2, ADAT2, ADGRG6, ADGRG7, ADGRL1, ADGRV1, ADIPOR2, ADORA2A, AGAP1, AGBL1, AGBL4, AGFG1, AGO1, AGPAT3, AHCTF1, AHDC1, AHSG, AIMP2, AK4, AKIP1, AKR1C2, AKR1C3, ALK, ALKBH4, ALKBH7, ALOX12, ALOXE3, ALPK3, ALPL, AMDHD1, AMER1, AMN1, AMPD2, AMPH, AMY2B, ANGPTL1, ANGPTL2, ANKAR, ANKLE2, ANKRD11, ANKRD13D, ANKRD17, ANKRD36, ANKRD44, ANKRD52, ANKRD6, ANKS6, ANKUB1, ANO7, ANXA4, ANXA8, AOX1, AP3D1, AP3S1, APBB2, APCDD1L, APEX2, APIP, APLNR, APOBEC3G, APOBEC3H, APOBEC4, APOLD1, AQP9, ARAP1, AREL1, ARF4, ARFGEF1, ARFIP2, ARHGAP1, ARHGAP9, ARHGEF11, ARHGEF2, ARHGEF35, ARHGEF38, ARID2, ARID3A, ARID4B, ARID5B, ARL4A, ARPIN, ARRDC3, ART4, ASAH1, ASB13, ASCL5, ASIC1, ASIC5, ASIP, ASNS, ASPH, ASPM, ASPN, ASTN2, ATAD3C, ATF3, ATP10A, ATP13A4, ATP1B3, ATP2B4, ATP6V0E1, ATP6V1C2, ATP6V1E2, ATP8B4, ATPAF2, ATXN1L, ATXN2, B3GALT2, B4GALT2, BACE2, BAHCC1, BAIAP3, BBIP1, BBS2, BCAR1, BCAS4, BCL2L11, BCL2L14, BCL2L2-PABPN1, BCL9, BCOR, BEND5, BICD2, BICDL2, BICRA, BLTP2, BMP1, BMS1, BOD1, BRD1, BRD2, BRD9, BRI3BP, BRPF1, BTAF1, BTBD18, BTN3A1, BTNL2, BTRC, BUD23, C10orf143, C11orf65, C11orf97, C12orf42, C12orf43, C12orf56, C12orf76, C16orf95, C17orf78, C18orf54, C19orf25, C1QL2, C1QTNF7, C1orf21, C1orf50, C1orf56, C2orf68, C3orf49, C4BPA, C4orf51, C5orf22, C5orf24, C6orf141, C7orf57, C8orf34, C9orf50, C9orf57, CA7, CAAP1, CABCOCO1, CACNA1H, CACNB2, CACNB3, CACNG4, CACTIN, CALCRL, CAMK2B, CAMK2D, CAMKMT, CAND2, CAPN7, CAPRIN2, CARF, CARM1, CARS1, CASD1, CASZ1, CAV1, CAV2, CBR3, CBS, CC2D1B, CC2D2B, CCDC120, CCDC134, CCDC137, CCDC142, CCDC148, CCDC159, CCDC174, CCDC179, CCDC181, CCDC192, CCDC196, CCDC28B, CCDC62, CCDC71, CCDC74A, CCDC81, CCDC88B, CCDC93, CCNC, CCND1, CCR10, CCS, CCSER1, CCT7, CD177, CD247, CD27, CD300LF, CD83, CD96, CDADC1, CDAN1, CDC14A, CDC26, CDC42EP2, CDC42SE1, CDC5L, CDCA8, CDH1, CDH19, CDH26, CDH6, CDHR2, CDK11B, CDK4, CDK5R1, CEACAM1, CEBPD, CEBPZOS, CECR2, CEL, CELF4, CELF5, CELSR1, CELSR3, CENPH, CENPS, CEP104, CEP19, CEP192, CEP85, CEP95, CERS2, CES2, CES4A, CFAP161, CFAP44, CFAP61, CFAP69, CFAP96, CHAC1, CHD4, CHIT1, CHLSN, CHM, CHN2, CHST12, CHST15, CHST2, CHST9, CIAO1, CIB1, CKMT2, CLDN11, CLDN15, CLEC1A, CLEC20A, CLEC2A, CLEC2L, CLEC4E, CLEC4F, CLN6, CLN8, CLNS1A, CLPP, CLUL1, CMTM3, CMTM7, CNBD1, CNTLN, COCH, COG3, COG4, COL15A1, COL23A1, COL27A1, COLEC12, COMMD2, COMMD5, COX11, COX18, COX20, COXFA4L2, CPAP, CPB2, CPEB1, CPLX1, CPSF3, CPT2, CPTP, CR1, CREBBP, CRH, CRIPT, CRISPLD2, CRLF3, CRTAP, CRYBG1, CSAD, CSF1, CSMD1, CSTF2, CTC1, CTNNA3, CTNNB1, CTSF, CTSH, CWC15, CWF19L2, CXCL10, CXCL11, CXCL13, CXCL17, CXCR4, CXXC5, CYP2D6, CYP2R1, CYRIA, CYSTM1, DAB2, DACT1, DCAF11, DCAF13, DCHS1, DCLRE1C, DCUN1D3, DDX20, DDX25, DDX3Y, DDX43, DDX46, DDX60, DECR1, DEK, DENND11, DENND2C, DENND4B, DENND5A, DFFA, DGAT2L6, DGKH, DGKZ, DHRS11, DHRS3, DHRS4, DHRS4L2, DHX16, DHX57, DISP2, DKK2, DKK3, DLEU7, DNAI3, DNAJB7, DNAJB9, DNAJC18, DNAJC21, DNAJC5B, DNAJC6, DNASE1, DNMT3A, DNPH1, DNTTIP1, DOCK10, DOCK11, DOCK6, DOK1, DOK7, DOP1A, DPF1, DPH2, DPH7, DPY19L3, DPY30, DRC3, DRC4, DRC9, DRD1, DSCC1, DSG2, DST, DTX4, DUSP1, DUSP28, DUSP6, DUSP8, DUXB, DYNLT1, DYRK1B, EAF1, EBF3, ECM2, EDARADD, EDDM13, EDN1, EFCAB3, EFHC1, EFHD2, EFNA1, EGF, EGFR, EHMT1, EIF1AD, EIF2S2, EIF3D, EIF3J, EIF4A3, EIF4E, EIF5B, ELAC1, ELAVL3, ELF4, ELK3, ELL2, ELOA, ELOVL2, ELP6, EMC10, EMC8, EMILIN2, EML4, ENPP5, ENPP6, ENTPD5, EOLA1, EPAS1, EPGN, EPHA1, EPOP, EPS15, ERAP2, ERCC5, ERCC6L, ERCC8, ERGIC1, ERN1, ERP29, ERV3-1, ESF1, ETFB, ETS1, ETV4, EVI2B, EXOSC1, EXOSC7, EXOSC9, EYA1, F11, F3, F5, F8A1, FAABTP, FAM110B, FAM131C, FAM13A, FAM13B, FAM149B1, FAM151A, FAM151B, FAM177A1, FAM180A, FAM181B, FAM186B, FAM219A, FAM219B, FAM227B, FAM43B, FAM50A, FAM76A, FAM81B, FANCI, FAR1, FAT2, FBF1, FBRSL1, FBXL8, FBXO10, FBXO25, FBXW9, FCHO1, FCHO2, FER, FGD6, FGF1, FGF10, FGFBP3, FGFR1, FGFR4, FHAD1, FILIP1, FILIP1L, FKBPL, FKTN, FLI1, FLRT1, FLRT2, FLRT3, FLT3, FMNL2, FMO5, FN3K, FNBP1, FOSB, FOXC2, FOXK1, FOXL2, FOXN2, FOXO4, FOXO6, FOXP2, FPGS, FPR3, FRG1, FSD2, FSTL4, FXYD5, FXYD6, FZD4, GAB3, GABRG1, GABRR2, GADD45B, GAL3ST1, GALK1, GALNT10, GALNT3, GALR1, GAPVD1, GART, GAS1, GAS2L2, GATAD1, GATD3, GCDH, GCH1, GCKR, GCNT7, GCSH, GDF10, GDPD3, GGCX, GINS3, GJA9, GLB1L, GLIPR1, GLIPR1L1, GLRA2, GLT8D2, GM2A, GMCL1, GMEB1, GMIP, GNAI2, GNB4, GNE, GNPDA1, GNRHR, GOLGA3, GOLGA4, GOLGA8A, GOLPH3L, GON4L, GOSR2, GPCPD1, GPI, GPR12, GPR143, GPR161, GPR183, GPR19, GPR63, GPR82, GPT2, GRB2, GREB1L, GREM1, GRIK3, GRIK4, GRIK5, GRK7, GSDMB, GSE1, GSG1, GSK3B, GSS, GSTZ1, GTF2IRD1, GYPB, GYS2, H1-0, H2AC20, H2AC6, H2BC18, H3C12, H4C3, H4C5, HAAO, HACD4, HAGH, HARBI1, HAT1, HAUS8, HCFC2, HCN2, HDAC10, HDAC5, HEBP2, HEPHL1, HES6, HES7, HESX1, HEXA, HEXIM1, HFE, HIF1AN, HIGD1C, HIPK4, HLA-DMA, HLA-F, HLTF, HM13, HMGB3, HMGCS1, HMGN1, HNRNPA1L3, HNRNPD, HOMER3, HOMEZ, HP1BP3, HS6ST1, HSD17B4, HSD3B1, HSF2, HSPB2, HTR2B, HTR3E, HVCN1, HYAL1, HYCC1, HYDIN, IBTK, ICE1, IDH1, IDH2, IFI27L1, IFI44L, IFIT2, IFIT3, IFNGR2, IFRD1, IFT140, IFT20, IFT52, IGF2BP3, IGFBP5, IGFL3, IGFL4, IGSF22, IGSF3, IGSF6, IKBKG, IL18, IL26, IL5, IL7, INHBA, INIP, INPP5D, INSIG2, INSL6, INTS6, IPO8, IQCM, IQSEC1, IRF3, IRF6, IRS2, ISG20, ISG20L2, ISOC1, ITCH, ITGA10, ITGA11, ITGA4, ITGAL, ITGB1, ITGBL1, ITIH4, ITPR1, ITPRID1, ITSN2, IVD, JADE3, JAKMIP3, JAM2, JDP2, JKAMP, JMJD6, JOSD2, JPH4, JRK, JUN, KANSL2, KAT5, KBTBD6, KCNC2, KCNF1, KCNJ10, KCNJ12, KCNJ13, KCNJ15, KCNJ6, KCNK1, KCNK12, KCNK2, KCNMA1, KCNMB3, KCNQ1, KCNQ5, KCNV1, KCTD11, KCTD15, KCTD20, KDM8, KDR, KHDRBS2, KIAA0040, KIAA0825, KIAA1143, KIAA1549, KIAA1586, KIAA1958, KIF13A, KIF24, KIF3B, KIF4A, KLHDC8A, KLHL14, KLHL17, KLHL28, KLHL34, KLRB1, KLRC2, KLRC3, KMO, KMT2A, KMT5A, KMT5C, KNDC1, KPNA4, KRABD1, KRTCAP3, KY, L2HGDH, LAMB4, LAMP3, LAT, LCMT1, LCP2, LDAH, LDB1, LDB3, LDHAL6A, LDLR, LDLRAP1, LECT2, LEFTY1, LGALSL, LGI2, LGI3, LHFPL1, LHFPL3, LHFPL4, LIFR, LILRB3, LIMD1, LINGO1, LIPE, LITAF, LMOD1, LMOD3, LONRF3, LPA, LPAR6, LPL, LPP, LPXN, LRFN4, LRIG1, LRP3, LRRC20, LRRC39, LRRC4B, LRRC56, LRRC58, LRRC61, LRRC66, LRRC69, LRRK2, LRTM1, LSAMP, LSM11, LSMEM1, LSS, LST1, LTB4R, LTN1, LUC7L, LY86, LYPD6, LYRM1, LYRM9, LYSET, LYSMD3, M1AP, MAB21L3, MACROD1, MAD2L2, MAFG, MAGOH, MAGT1, MAK16, MAN2A1, MANEA, MANSC4, MAP2K1, MAP3K21, MAP3K4, MAP4, MAPK10, MAPKAPK3, MARCHF9, MAS1, MATN2, MATR3, MAVS, MBD3, MBNL3, MCCC1, MCF2L, MCHR2, MCM3, MCOLN1, MDGA2, MED1, MED10, MED17, MED25, MED29, MED8, MEGF11, MEI1, MEIOC, MEIS1, MEIS2, MESD, MESP2, METAP1D, METTL16, METTL2A, METTL6, MFF, MFGE8, MFN1, MIA2, MICAL3, MIP, MKNK2, MKRN2OS, MLANA, MLLT10, MMACHC, MMD2, MMP2, MMP21, MOCS1, MOSPD2, MOSPD3, MOV10L1, MPHOSPH9, MPI, MPP4, MPPE1, MPPED1, MPRIP, MPV17, MPV17L2, MR1, MRAP, MRAS, MRC2, MRGBP, MRGPRF, MRO, MRPL14, MRPL30, MRPL38, MRPS16, MRPS18B, MRPS5, MRTO4, MS4A13, MSH2, MSMO1, MTCP1, MTF1, MTIF2, MTMR2, MTMR8, MTR, MTREX, MTRFR, MTTP, MTX1, MUC19, MYCBP, MYDGF, MYH3, MYH9, MYL7, MYL9, MYO1C, MYO1D, MYO3A, MYO6, MYOCD, MYOZ2, MYRFL, MYSM1, MZT1, NAA40, NACC1, NADSYN1, NAGK, NAMPT, NANOS1, NANS, NARF, NBN, NCF2, NDUFA12, NDUFV1, NEDD9, NEK4, NEK5, NEK9, NFATC1, NFATC2, NFIL3, NFRKB, NGDN, NHLRC3, NIBAN1, NIBAN3, NIFK, NINJ1, NKAIN3, NKAPL, NLRP3, NMT1, NOA1, NOCT, NOL7, NOP14, NOP56, NOTCH2NLA, NOVA2, NOX4, NPFF, NPIPB13, NPIPB5, NPIPB6, NPL, NPM3, NPRL3, NPTX1, NPTX2, NPTXR, NR1H3, NR2C1, NR2E3, NR3C1, NRBP2, NRDE2, NRF1, NRIP2, NRN1, NRXN2, NSD2, NSMCE1, NSMCE3, NTN1, NTRK1, NUDT12, NUDT13, NUDT9, NUF2, NUP214, NUP98, OBSCN, ODAD2, ODC1, ODF2, OGFOD1, OGN, OMD, OMG, OPN1SW, OPRD1, OR10A2, OR3A3, OR52I1, OR9Q1, ORAI2, OSBPL3, OSER1, OSGIN1, OTULIN, P2RX7, P2RY11, P2RY12, P2RY14, PACSIN3, PADI1, PAFAH1B3, PAH, PAIP2B, PALM2AKAP2, PARL, PASK, PATJ, PAX6, PAXX, PBDC1, PBX4, PCDHA13, PCDHB14, PCDHB6, PCDHGA2, PCDHGB7, PCDHGC3, PCED1B, PCM1, PCYT1B, PDC, PDCD11, PDCD1LG2, PDE3A, PDE4C, PDE4DIP, PDE6A, PDE6D, PDXDC1, PDYN, PDZRN3, PEDS1, PELO, PEX11G, PEX7, PFN4, PGBD5, PGGHG, PGP, PGPEP1, PHAX, PHF21B, PHF3, PHGDH, PHKG1, PHLDB2, PIAS4, PIERCE2, PIGB, PIGF, PIGS, PIH1D1, PIK3AP1, PIK3CG, PIN4, PIPOX, PKD2L2, PKP1, PKP2, PKP3, PLA2G4C, PLEKHF1, PLEKHG2, PLOD1, PLOD2, PLTP, PNPLA2, POC1A, POFUT1, POGK, POLD4, POLN, POLR1C, POLR3A, POLR3GL, POLR3H, POU2F2, PP2D1, PPA2, PPAN, PPFIBP1, PPID, PPP1CC, PPP1R35, PPP1R36, PPP2R2D, PPP3R2, PPP4R4, PRCP, PRDX1, PRELID3B, PRIM1, PRKAA2, PRKAR2B, PRKCH, PRKD2, PRKDC, PRMT1, PRMT6, PROSER3, PROX1, PRPF31, PRPH2, PRR12, PRR3, PRRC2C, PRSS23, PRSS27, PRSS48, PRXL2A, PSG1, PSG5, PSG7, PSKH1, PSME4, PSMF1, PSMG1, PSRC1, PSTK, PTGDR, PTGIR, PTP4A3, PTPN7, PTPRS, PTPRU, PTRH1, PXMP4, PYM1, PZP, R3HDM1, RAB1A, RAB23, RAB27A, RAB29, RAB33A, RAB33B, RAB36, RAB39A, RAB7A, RABEP1, RABL3, RAD51D, RAD9A, RAD9B, RAET1E, RAG2, RALY, RAP1B, RASA4B, RASGRP3, RASIP1, RASL12, RASSF1, RBAK, RBBP6, RBM12, RBM25, RBM26, RBM28, RBM38, RBP2, RBP4, RBSN, RCC1, RCSD1, RDH12, RDH5, REDIC1, RELA, RENBP, REST, REXO2, RFC1, RFLNB, RFX1, RFX4, RFXAP, RGCC, RGL4, RGS12, RGS16, RGS17, RHBDL2, RHCG, RHOB, RHOG, RHOV, RLF, RMI2, RMND5B, RMP24, RNASE6, RNF103, RNF125, RNF149, RNF17, RNF213, RNF4, RNF44, RNFT1, RNH1, RNMT, ROCK1, RP9, RPAP3, RPEL1, RPP25L, RPS6KA2, RPUSD3, RRBP1, RRP1, RSAD1, RSBN1L, RSPH1, RSRP1, RSU1, RTL1, RTL9, RUFY1, RUFY2, RUNX1, RUNX2, RUVBL2, S100A16, S100A6, S100A8, SAMD12, SAP30L, SART1, SATB1, SAXO5, SAYSD1, SBSPON, SCAMP1, SCFD1, SCN2B, SCN5A, SCN9A, SCRG1, SDCBP2, SDHAF1, SDHAF2, SDHAF3, SDK2, SEC11A, SELENOP, SELP, SEMA3F, SEMA5A, SEMA5B, SEPHS1, SEPTIN1, SERF1B, SERP1, SERPINE1, SERPINF2, SERPINH1, SERPINI1, SERTAD3, SETD1A, SETX, SEZ6, SF3B2, SF3B3, SFI1, SFRP2, SFRP4, SFSWAP, SFT2D3, SFTPD, SFXN4, SGCE, SH2D5, SH3BGR, SH3RF3, SHARPIN, SHD, SHISA5, SIDT1, SIPA1L1, SIRT6, SIRT7, SLAIN1, SLC13A4, SLC13A5, SLC16A4, SLC16A6, SLC17A5, SLC1A4, SLC20A2, SLC22A4, SLC24A5, SLC25A12, SLC25A18, SLC25A26, SLC25A38, SLC25A53, SLC26A7, SLC27A5, SLC28A2, SLC29A2, SLC2A8, SLC30A3, SLC30A9, SLC35A1, SLC35E2B, SLC35F4, SLC35H1, SLC38A10, SLC3A1, SLC3A2, SLC43A3, SLC44A1, SLC46A3, SLC47A1, SLC4A10, SLC4A4, SLC4A7, SLC51A, SLC5A4, SLC5A6, SLC5A9, SLC60A2, SLC67A1, SLC6A11, SLC6A12, SLC6A16, SLC7A1, SLC7A6OS, SLC9B2, SLITRK4, SLPI, SLX4IP, SMAD2, SMARCD3, SMG6, SMIM18, SMNDC1, SMPD3, SMPD4, SMTN, SMYD4, SNAP29, SNRNP35, SNRPD1, SNTA1, SNTG2, SNX6, SOHLH2, SORCS3, SOX1, SOX10, SOX12, SOX13, SOX4, SP9, SPACA9, SPAG4, SPAG8, SPATA31H1, SPCS1, SPDYE16, SPDYE21, SPHK1, SPHK2, SPINK13, SPINK5, SPINK8, SPOCD1, SPSB2, SQOR, SQSTM1, SRCIN1, SREK1IP1, SRGAP2B, SRGN, SRM, SRPK3, SSBP4, SSC4D, SSU72, SSUH2, ST3GAL3, ST3GAL5, STAC3, STAG3, STAP2, STAT4, STEAP2, STIM2, STIMATE, STIP1, STK35, STMP1, STPG2, STRADB, STS, STX10, STX17, STX19, STXBP3, SULF1, SULT1C2, SULT1C4, SULT4A1, SUOX, SURF1, SV2C, SYAP1, SYCE1L, SYNPO2L, TAB1, TAC4, TACR1, TADA2B, TAF4B, TAF9B, TAGAP, TANC2, TANGO2, TARS1, TAS2R31, TBC1D10C, TBC1D20, TBC1D7, TC2N, TCAF1, TCEAL1, TCERG1, TCF12, TCF25, TCHP, TCN1, TCOF1, TCP10L, TDG, TDRD6, TESK2, TET3, TEX22, TFDP1, TGFB1, TGFB2, TGFBR3, TGS1, THOP1, TIMM29, TIMM44, TJP2, TK1, TLE5, TLN1, TLN2, TLR2, TMC2, TMCC2, TMEM11, TMEM115, TMEM130, TMEM134, TMEM140, TMEM17, TMEM177, TMEM184C, TMEM205, TMEM208, TMEM213, TMEM214, TMEM221, TMEM223, TMEM243, TMEM255B, TMEM35B, TMEM47, TMEM50B, TMEM53, TMEM63A, TMEM69, TMEM8B, TMLHE, TMPRSS11A, TMPRSS11D, TMPRSS11F, TNC, TNFAIP2, TNFRSF10D, TNFRSF19, TNFRSF6B, TNFSF12, TNIP1, TNKS, TNKS2, TNPO3, TOE1, TOMM40, TOR1B, TOX, TP63, TPBG, TPI1, TRA2B, TRADD, TRAF1, TRAF3IP3, TRAF5, TRAK1, TRAP1, TRAPPC13, TRAPPC2B, TRDN, TRHR, TRIB3, TRIM25, TRIM28, TRIM45, TRIM55, TRIM58, TRIM62, TRMT10B, TRMT10C, TRNT1, TRPA1, TRPC3, TRPC5, TRPC5OS, TRPV2, TRUB2, TSBP1, TSEN54, TSHZ1, TSLIG1, TSNARE1, TSPAN11, TSPAN16, TSTD2, TTC39A, TTC9C, TTF1, TTF2, TUBD1, TUBGCP4, TWNK, TXLNG, TYR, TYW1B, TYW5, UBE2J1, UBE3A, UBR3, UBTF, UCP1, UFSP2, UNC45A, UNC50, UNC93B1, UNG, UQCC1, UQCC2, UQCC5, URM1, USH2A, USO1, USP18, USP39, USPL1, UTP11, UXS1, VCP, VEGFB, VEPH1, VIL1, VIT, VPS13A, VPS16, VPS36, VPS37D, VPS4B, VPS9D1, VSIG10L2, VSIG8, VWA2, WBP4, WDR12, WDR6, WDR73, WDR88, WDTC1, WIPI1, WNK2, WNT10A, WNT16, WRAP73, XKR6, XPA, XPO1, XRCC4, YAP1, YIPF7, ZBBX, ZBTB4, ZBTB48, ZBTB7A, ZBTB7C, ZC3H7B, ZC3HAV1L, ZCWPW2, ZDHHC11, ZDHHC14, ZDHHC15, ZDHHC23, ZDHHC5, ZFAND2B, ZFAT, ZFP28, ZFP62, ZFP69B, ZFP82, ZFYVE19, ZGPAT, ZMAT3, ZMYM2, ZMYND8, ZNF106, ZNF12, ZNF121, ZNF146, ZNF169, ZNF182, ZNF202, ZNF208, ZNF219, ZNF239, ZNF263, ZNF273, ZNF292, ZNF322, ZNF324, ZNF335, ZNF346, ZNF35, ZNF398, ZNF436, ZNF439, ZNF442, ZNF449, ZNF460, ZNF468, ZNF487, ZNF500, ZNF514, ZNF525, ZNF547, ZNF549, ZNF576, ZNF579, ZNF582, ZNF594, ZNF595, ZNF622, ZNF627, ZNF668, ZNF676, ZNF681, ZNF69, ZNF699, ZNF718, ZNF724, ZNF737, ZNF750, ZNF764, ZNF766, ZNF780A, ZNF785, ZNF790, ZNF791, ZNF81, ZNF84, ZNF846, ZNF850, ZNF862, ZNF883, ZNF891, ZNF91, ZNF99, ZPBP, ZSCAN21, ZSCAN32, ZXDC, ZYG11A
Column: ALZ-21-e71041-s001.xlsx-Supplementary_Table_4-Supplemental_table_4_2_660_sex-specific_associations_with_four_AD_endophenotypes

Genes (10): ADGRG7, ASIP, EYA1, FOXC2, GPCPD1, IFI44L, KCNMB3, MRAS, SLC44A1, UQCC1
Column: ALZ-21-e71041-s001.xlsx-Supplementary_table_5-Supplemental_table_5_Shared_sex-specific_associations_between_sexes

Genes (94): ABCA9, ABHD12, ACER3, ACKR3, ADA2, ADAMTS19, ADAMTS8, ADGRG7, AGPAT3, ALK, AMPH, ANKRD36, APOBEC3G, BCL2L2-PABPN1, C12orf42, C6orf141, CDADC1, COL23A1, DDX43, DHRS11, DHX57, DNAI3, EMC8, EPAS1, ERN1, F11, FGF1, FLRT1, GINS3, GLT8D2, H3C12, HP1BP3, IFI44L, IGSF3, INTS6, ITGA10, ITPRID1, LRRC20, LRRC66, LSAMP, LYRM9, MAPK10, MPI, MPP4, MPPED1, MPV17L2, MRGPRF, MRPL30, MRTO4, MYL7, NPTXR, NR3C1, ODC1, OR9Q1, PCDHB6, PDYN, PIK3AP1, POC1A, PPP4R4, PSKH1, PSME4, PSMG1, PTRH1, RNF17, RPAP3, SERPINF2, SERPINH1, SF3B3, SIDT1, SLC26A7, SLC3A2, SMTN, SNX6, SPACA9, SPAG4, SPDYE16, SRM, STPG2, SV2C, SYCE1L, TMEM221, TMEM35B, TMEM50B, TNFRSF6B, TRAF1, TRPC5, UQCC5, USH2A, VPS13A, VWA2, YIPF7, ZC3HAV1L, ZNF514, ZNF627
Column: ALZ-21-e71041-s001.xlsx-Supplementary_Table_6-Supplemental_table_6_Sex-specific_effect_genes_that_are_FDR_differentially_expressed_in_AD_dementia

Genes (31): ADA2, ADAMTS8, ADGRG7, ADGRV1, BACE2, COL23A1, DDX3Y, DDX43, DENND5A, FAM219A, FGF1, GABRR2, GINS3, IFI44L, IGFBP5, LIFR, MKNK2, MRC2, MRGPRF, MRTO4, MTTP, MYL7, NKAIN3, OR9Q1, PDYN, POFUT1, PTPRU, STS, SYAP1, TRPC3, TXLNG
Column: ALZ-21-e71041-s001.xlsx-Supplementary_table_7-Supplemental_table_7_Sex-specific_effect_genes_that_are_differentially_expressed_betweren_sexes

Paper: PMC12745176
